Paper: PMC8052755
Gene lists read by software from the paper's tables and supplementary files (Rummagene). Names were converted to human gene symbols, whatever the organism studied; row order is not kept.

Column: 12935_2021_1917_MOESM1_ESM.docx-1-List_of_DEGs_in_ccRCC_versus_normal_renal_tissues_1
Caption: From GEO online database [**1**]  Additional file 1:Table S1. Detailed GEO datasets information used for DEGs analysis. Table S2. GEO data revealed 192 DEGs in ccRCC comparing to normal renal tissues. Table S3. The TCGA patients barcode for 611 ccRCC samples
Genes (39): PSAT1, CA9, ACP3, FAM3B, ADH1C, ANGPTL4, CD36, ACSF2, AIF1L, VTCN1, RPS6KA6, G6PC1, GATA3, RAB25, RANBP3L, SACK1B, RNF150, AFM, FAM151A, AHNAK2, C3, ALB, PTH1R, RHCG, CP, RALYL, FREM1, FGF9, APOC1, ADH6, FXYD4, ADH1B, ABAT, ADGRF1, GGT6, FGF1, PVALB, ANGPT2, SCN2A

Column: 12935_2021_1917_MOESM1_ESM.docx-1-List_of_DEGs_in_ccRCC_versus_normal_renal_tissues_2
Genes (39): ATP6V1C2, GPC3, DNAH11, ATP6V0D2, SLC12A1, ATP6V1B1, WDR72, HPD, C7, AP1M2, SHISA3, ATP6V0A4, SFRP1, SLC15A2, ALDOB, HEPACAM2, SLC12A3, CALB1, AQP2, GSTM3, ESM1, CYP2J2, FABP7, ENPP3, SERPINA5, SCNN1A, SCNN1B, SLC13A3, SCNN1G, DIRAS2, GPAT3, GMPR, GRHL2, HMGCS2, HAO2, ENO2, GRB14, ALDH6A1, EGLN3

Column: 12935_2021_1917_MOESM1_ESM.docx-1-List_of_DEGs_in_ccRCC_versus_normal_renal_tissues_3
Genes (39): HRG, KCNJ15, CRHBP, LAMA4, XPNPEP2, CHL1, CLIC5, SLC47A2, HSD11B2, SLC22A6, LOXL2, SLC22A8, SLC22A7, LOX, SLC44A4, COXFA4L2, HILPDA, IGFBP3, CNTN1, IYD, KCNJ10, KCNJ1, SLC2A12, CASR, KNG1, SLC4A1, CLDN8, HK2, CNTN3, SLC34A1, SLC22A13, HSPA2, CLCNKB, CDH9, IDO1, CLDN16, LIPH, KRT7, SLC26A7

Column: 12935_2021_1917_MOESM1_ESM.docx-1-List_of_DEGs_in_ccRCC_versus_normal_renal_tissues_4
Genes (38): MPPED2, GAS2L3, TCF21, MT1G, SPTBN2, DAO, CYP2B6, SLC5A2, NPHS2, CYP4A11, DEFB1, SLC7A13, QRFPR, SLC60A1, SOSTDC1, DCN, OGDHL, PLA2G7, CYP4F2, CYP24A1, CWH43, MAL, SUCNR1, PCSK6, SCD, MUC15, CTXN3, SLC7A8, CYP17A1, MIOX, STAP1, NNMT, TFAP2B, MT1H, TACSTD2, SCARB1, NETO2, PAPPA

Column: 12935_2021_1917_MOESM1_ESM.docx-1-List_of_DEGs_in_ccRCC_versus_normal_renal_tissues_5
Genes (36): TNFAIP6, TMEM178A, DIO1, PCP4, PRLR, PLCL1, ESRRG, UPP2, PIK3C2G, PLG, PLA2R1, TMEM174, CDC50B, ST8SIA4, SEMA5B, EPCAM, F11, ENPP6, EHF, DPEP1, PIGR, PLPPR1, TMEM45A, ERBB4, ERP27, STC2, TMEM45B, UMOD, TSPAN8, PCK1, TMPRSS4, EGF, SLC6A3, VWF, PLPP4, TMEM52B
